Paper: PMC8833351
Gene lists read by software from the paper's tables and supplementary files (Rummagene). Names were converted to human gene symbols, whatever the organism studied; row order is not kept.

Column: cancers-14-00687.nxml--PARP_Enzyme
Caption: Poly (ADP-ribose) polymerase (PARP) is a family of 17 human enzymes (**Table 1**)  Classification of PARP enzymes and associated pathologies. The PARP family includes 17 enzymes in humans. Most PARPs are localized in nucleus and cytoplasm and contribute to genome integrity, metabolic regulation, and immune response. Mutations or dysfunction in PARP activity are associated with distinct pathologies. Sources: Genecards.org; Proeinatlas.org; Luscher B et al., 2021 [12]PARP-1PARP-2PARP-3PARP-4TNKS1TNKS2PARP-6PARP-7PARP-8PARP-9PARP-10PARP-11PARP-12PARP-13PARP-14PARP-15PARP-16
Genes (10): PARP1, PARP14, PARP15, PARP16, PARP2, PARP4, PARP6, PARP9, TNKS, TNKS2
